Paper: PMC10619294
Source: Rummagene, which extracts columns of genes from supplementary tables. Genes are given as human symbols even where the study used another organism, and not in the table's order.

Column: 13054_2023_4713_MOESM4_ESM.xlsx-Day_1_-_all_patients-Supplementary_Table_3_-_Statistical_analysis_of_quantitative_plasma_proteomics_data_-_survival-specific_analysis; 13054_2023_4713_MOESM4_ESM.xlsx-Day_4_-_all_patients-Supplementary_Table_3_-_Statistical_analysis_of_quantitative_plasma_proteomics_data_-_survival-specific_analysis; 13054_2023_4713_MOESM4_ESM.xlsx-Day_1_-_CMV_positive_patients-Supplementary_Table_3_-_Statistical_analysis_of_quantitative_plasma_proteomics_data_-_survival-specific_analysis; 13054_2023_4713_MOESM4_ESM.xlsx-Day_4_-_CMV_positive_patients-Supplementary_Table_3_-_Statistical_analysis_of_quantitative_plasma_proteomics_data_-_survival-specific_analysis; 13054_2023_4713_MOESM4_ESM.xlsx-Day_1_-_CMV_negative_patients-Supplementary_Table_3_-_Statistical_analysis_of_quantitative_plasma_proteomics_data_-_survival-specific_analysis; and 3 more
Caption: 1 were similar for both groups (e.g., IL-10 median seronegative = 6.9 pg/mL [IQR: 1**4**)  Additional file 4. Table S2: Statistical analysis of quantitative plasma proteomics data - survival-specific analysis
Genes (152): A1BG, A2M, AFM, AGT, AHSG, ALB, AMBP, APCS, APOA1, APOA2, APOA4, APOB, APOC1, APOC2, APOC3, APOC4, APOD, APOE, APOH, APOL1, APOM, ATRN, AZGP1, B2M, BTD, C1QA, C1QB, C1QC, C1R, C1RL, C1S, C2, C3, C4A, C4B, C4BPA, C4BPB, C5, C6, C7, C8A, C8B, C8G, C9, CA1, CD14, CD5L, CFB, CFD, CFH, CFHR2, CFHR5, CFI, CLU, CP, CPB2, CPN1, CPN2, CRP, CST3, ECM1, F10, F12, F13B, F2, F5, F9, FBLN1, FCGBP, FCGR3A, FCN3, FGA, FGB, FGG, FN1, GAPDH, GC, GPLD1, GPX3, GSN, HABP2, HBA1, HBB, HBD, HP, HPR, HPX, HRG, IGFALS, IGFBP2, IGFBP3, IGLL5, ITIH1, ITIH2, ITIH3, ITIH4, JCHAIN, KLKB1, KNG1, KRT1, KRT10, KRT2, KRT9, LBP, LCAT, LCP1, LGALS3BP, LPA, LRG1, LUM, LYZ, MASP2, ORM1, ORM2, PGLYRP2, PLG, PLTP, PON1, PON3, PPBP, PRDX2, PRG4, PROS1, PTGDS, PZP, QSOX1, RBP4, S100A8, S100A9, SAA1, SAA2, SAA4, SELENOP, SERPINA1, SERPINA10, SERPINA3, SERPINA4, SERPINA5, SERPINA6, SERPINA7, SERPINC1, SERPIND1, SERPINF1, SERPINF2, SERPING1, TF, TFRC, TGFBI, THBS1, TTR, VTN, VWF
